Paper: PMC6817448
Gene lists read by software from the paper's tables and supplementary files (Rummagene). Names were converted to human gene symbols, whatever the organism studied; row order is not kept.

Column: oncotarget-10-6260.nxml--Unnamed_0
Caption: commonly detected somatic alterations including pathogenic variants and VUS by NGS are shown in **Table 2**  Frequently detected molecular alterations detected by NGS and IHCNGS (n = 46)MEN1DAXXTP53PTENRB1ARID1ATSC2SETD2ATRXIHC (n = 28)MMRTOP1pAKTTSERCC1TLE3PD-1RRM1HER2PD-L1
Genes (16): MRC1, RRM1, MEN1, ATRX, CD274, ARID1A, PTEN, TOP1, TP53, TLE3, TSC2, DAXX, SETD2, ERBB2, ERCC1, RB1
